Paper: PMC13713012
Source: Rummagene, which extracts columns of genes from supplementary tables. Genes are given as human symbols even where the study used another organism, and not in the table's order.

Column: Table8.docx-0-Gene
Genes (18): ABCC10, PLA2G5, ALOX5, PTGR1, MGST2, CYP4A11, GGT7, PLA2G4A, NCF1, ALOX5AP, GGT1, ABCC1, LTA4H, CYP4F12, GGT5, ALOX12, CYP4F3, MGST3
